Gene lists read by software from the paper's tables and supplementary files (Rummagene). Names were converted to human gene symbols, whatever the organism studied; row order is not kept.

Genes (87): TMEM132A, TMEM38B, CDC6, CRLF3, ENO1, TDG, RAB42, CAMKK1, ATR, INPP4A, FOXN2, AURKAIP1, SAR1B, POGK, OBSCN, SAT1, PDK1, STIL, C2orf69, SYT3, DMD, TUSC2, ASAP1, JMJD8, CCDC6, FIGNL1, ZNF664, R3HDM1, MPDU1, ATP13A3, KLHL15, DYNLT2B, TSNAX, ITCH, MEP1A, MARK1, NUDT19, CLCN4, COPZ1, RAX2, PHC1, IPO5, CPM, NCAPG2, HAUS8, GFUS, BCL2A1, FOXD1, PLK2, ALG1, ARL5B, ADNP, ENOSF1, RAB3GAP2, ZC3H15, ACAT2, CPNE3, SRPRB, C15orf62, PYCR1, HSF2, OSTF1, ZC3H13, DNAJA3, CISD1, CCDC117, BRD7, ADAT1, IL12RB2, APC2, GTPBP1, SDC1, PECR, CYB5B, MSI1, LPCAT1, CAPS2, SMCHD1, ARTN, CTLA4, PSMB7, TMEM109, MID1, ICMT, CELA1, CDC5L, ALG3
Column: 41419_2023_6115_MOESM3_ESM.xlsx-Survival_analysis-Supplementary_Table_2_The_summary_result_of_Kaplan-Meier_survival_analyses_for_OS_RFS_PFS_and_DSS_in_TNBC_patients_from_TCGA_database
Caption: genes (DEGs) between TNBC tissues and normal breast samples using multiple GEO datasets (GSE38959, GSE458**2**)  Suplementary Table 2

Genes (65): KRT15, CAPS2, CYB5B, CPNE6, RPL7L1, PLK2, AURKAIP1, OSTF1, R3HDM1, NDUFS1, GATM, RPL12, SUPV3L1, GNG4, AGFG1, UBE2Q1, CISD1, ZNF664, CLCN4, EGR3, NISCH, GSDMC, NDC80, TOP2A, BRD7, DHX9, ADAT1, SSB, C2orf69, TMEM38B, ADNP, POGK, SAT1, ENOSF1, CDC5L, STIL, ATP13A3, RAB3GAP2, CELA1, TUSC2, ADAP1, RNF114, BDH2, OSGIN2, KIT, E2F8, MPDU1, ARL5B, SMCHD1, TDG, REXO2, OR2B2, KCNK7, GTPBP1, TSNAX, ALG1, ARTN, RNASEH1, CCDC117, GRIN1, ZC3H15, FOXD1, TMEM132A, SYNCRIP, PDE7A
Column: 41419_2023_6115_MOESM3_ESM.xlsx-Survival_analysis-Unnamed_2
Caption: genes (DEGs) between TNBC tissues and normal breast samples using multiple GEO datasets (GSE38959, GSE458**2**)  Suplementary Table 2

Genes (73): TRMT112, PTK2, SRPRB, CCDC117, PTCH1, ZNF664, QKI, TFPT, IPO5, MRPL43, CNPY3, CLTC, TSNAX, NAPEPLD, ENOSF1, CYB5B, LPCAT1, JMJD8, TRIM68, STIL, REXO2, ALG1, CAPN11, DYNLT2B, BCL2A1, ZC3H15, NPC1, TMCO2, TMEM38B, PECR, ATR, AURKAIP1, LEMD2, AGFG1, ACTL8, ENO1, TMEM132A, OSTF1, CELA1, TDG, BAX, SEC24A, ADAT1, CDC6, PDK1, ITCH, PYCR1, FOXN2, ZMYND8, C2orf69, PSMB1, HSF2, ZC3H7B, COBLL1, APC2, DMD, IL6ST, ARTN, CLEC5A, R3HDM1, GTPBP1, TUSC2, ATMIN, CISD1, RAB3GAP2, KLHL15, KPNA3, MPDU1, ATP13A3, RPS16, SAR1B, ALG3, ABAT
Column: 41419_2023_6115_MOESM3_ESM.xlsx-Survival_analysis-Unnamed_4
Caption: genes (DEGs) between TNBC tissues and normal breast samples using multiple GEO datasets (GSE38959, GSE458**2**)  Suplementary Table 2

Genes (59): DMD, RNASEH1, SAR1B, CISD1, PIGC, ALG1, TSNAX, PHC1, C2orf69, PDK1, CLCN4, FOXD1, R3HDM1, EGR3, ENOSF1, CAMKK1, OBSCN, SPG21, POGK, HBB, BRD7, FN1, ACOT13, VCF1, RAX2, CDC6, RAB3GAP2, PLK2, TMEM14B, APC2, ATR, STIL, CNPY3, ZNF664, CDC5L, AURKAIP1, MPDU1, CCDC117, ARL5B, LTBP1, NISCH, TSPAN10, PTCH1, CELA1, HSF2, TMEM132A, MSI1, UBE2Q1, KLHL15, SDC1, ARTN, ZC3H15, NCAPG2, CR2, C15orf62, NDC80, FIGNL1, NEK7, BCL2A1
Column: 41419_2023_6115_MOESM3_ESM.xlsx-Survival_analysis-Unnamed_6
Caption: genes (DEGs) between TNBC tissues and normal breast samples using multiple GEO datasets (GSE38959, GSE458**2**)  Suplementary Table 2

Genes (229): AKT3, SLFN5, HERC5, RNF213, ADAMTS1, VAV3, EPB41L3, IL12RB2, CLCN4, EPYC, SERAC1, MDFI, MYO6, CDH3, LRATD1, CKAP2, PSD3, IFITM2, GCNT2, ENO2, ITPRIPL2, PARP12, CSAG2, PKIB, HSPA4L, CST6, CPEB4, PALM2AKAP2, CD69, NRF1, FAS, TIMP3, KLF5, SOD2, DSG3, CASP6, STOX2, PAQR5, IGF2BP3, CTLA4, SAMD9, CEP70, CABYR, GPC4, GLS, ASRGL1, ENAH, LGALS9, TNFAIP6, EDNRA, XCL1, SGCB, BIRC3, TTC39B, ITK, ATP6V1C2, GNA13, HSPA4, RUBCNL, COL1A1, KCNK1, FAM216A, FZD7, COL11A1, CA8, CEP72, TMEM40, ZNF883, NKG7, ANKRD37, BLNK, ZNF93, TET1, ENPP5, OSMR, KDM7A, TUB, ITGAM, ATF7IP2, SKAP2, KHDRBS3, CXCL1, SCUBE3, TNFRSF9, KLK10, TIGD7, WARS1, KLK6, CRABP1, KLRG2, NAIP, NQO1, LMAN1, SAMD12, MGST1, PLCB4, DSC2, RASSF4, PRIMPOL, LXN, DNAJC15, SHC4, ARHGEF9, VCAN, CCDC28B, HACD4, BTN3A2, DDX17, CXADR, PLD1, ST6GALNAC5, IRF7, H4C8, IFI16, RUNX3, SKP2, PRR5, GBP4, PDZD8, KRTCAP3, GNLY, P2RX7, WNT5A, MTMR12, NRP2, E2F7, APPL2, SERPINE1, CCDC88A, STC1, CD247, LCN2, CELF4, ITGB6, PAG1, RGS16, ID4, CXCL8, IKZF1, LCK, SLAMF7, WNK3, RAB8B, EGFL6, ADAM28, PNPLA3, MTUS1, SLFN11, PKP2, H3C7, MOXD1, NCF4, ATAD3B, LAG3, ADH5, FAR2, GPR161, CADM1, SAMD9L, ALDH1L2, RYR1, HPN, DCBLD2, FOXQ1, CD80, ZFP36L1, TIAM2, GCNT1, NLRP2, CD109, HLA-DMA, GBP2, IBSP, GSDMC, TOX, CYP1B1, LRRC8C, CYP39A1, NFE2L3, DOCK2, GPR160, PDK1, HMBOX1, SIX3, ADAMTS2, SIM2, SIX2, SCRG1, ITGB8, ERBB3, ETS1, SERTAD4, CXCL17, SOX9, PDZK1IP1, CD2, OCLN, PLXDC2, CA9, SYT13, ITGAL, ST8SIA1, DSC3, FCGR2B, PRKCB, PRRX1, SMARCA1, MACC1, LIG3, PEG3, ACTL8, CAPS, FGFR2, SLC16A10, DIO2, DNAJC6, SUSD4, BSPRY, CPVL, IL27RA, PLAC8, TGFB2, COL5A1, PHLDA1, KRT23, SPHK1, KCTD1, HPSE, GXYLT2
Column: 41419_2023_6115_MOESM2_ESM.xlsx-DEGs-Unnamed_11
Caption: between TNBC tissues and normal breast samples using multiple GEO datasets (GSE38959, GSE45827 and GSE65**1**)  Suplementary Table 1

Paper: PMC10692340
